Paper: PMC4737245 (part 1 of 6)
Source: Rummagene, which extracts columns of genes from supplementary tables. Genes are given as human symbols even where the study used another organism, and not in the table's order.

Column: STEM-32-2605-s007.xls-2C-PROBE
Caption: Supporting Information Table 7  Click here for additional data file
Genes (335): ABCB5, ABHD6, ACAD9, ACBD5, ACER2, ACOT6, ACOX1, ACYP1, ADGRL1, AFF1, AKAP11, ALG2, ANPEP, AP1S2, APOC1, APOC2, AQP3, ARIH2, ARL4D, ARMCX5, ARSK, ASCL2, ASTE1, ATF2, ATF7IP2, ATM, ATP5MG, ATXN3, ATXN7, AVPI1, BCAS3, BCOR, BOLA1, C1D, C1S, C2CD2L, CAB39, CALCOCO2, CAPSL, CATSPERD, CCDC116, CCR4, CD52, CDC5L, CDKN3, CEBPA, CENPL, CENPP, CERS4, CHIC1, CHIT1, CIDEA, CLP1, CNNM2, COCH, COLGALT2, COMMD6, CPEB2, CPN1, CREM, CSPP1, CSRNP1, CSRNP3, CTHRC1, CTSC, CTSK, CYCS, DBR1, DBT, DDIT4L, DDR2, DENND5B, DEPDC1, DNAJB9, DPPA2, DPPA4, DRD3, DUSP28, EAPP, ECM2, EI24, EIF2AK3, ELL2, ELOA, ENG, EPC2, EPM2A, ERC1, ETV3, FANCM, FBLN1, FBXO15, FBXO33, FBXO47, FBXO8, FBXW9, FGF5, FKBP6, FLVCR2, FOLR2, FOXA1, FRAT1, FRS2, FXYD5, GABARAPL2, GBA1, GBGT1, GCNT1, GLA, GLB1, GLRX2, GNPNAT1, GPBP1L1, GPX1, GRHL2, GRK3, GRK5, GSS, GTF3C6, GUCA1A, H2AX, HDC, HEXIM1, HMGN2, HMMR, HORMAD1, HOXC13, HOXD11, IDUA, IGF2R, IGFBP2, IGLL1, IKBKG, IL6R, IMPDH2, INPP4B, IRAK2, KCNK5, KIF18B, KLF8, KLHL41, KMT2C, KNG1, L3MBTL2, LAT2, LCLAT1, LEMD3, LMBRD1, LONRF3, LRRC15, LRRN1, LRRN4, LTN1, LY96, MAD2L1BP, MAEL, MAP3K2, MARVELD1, MBD5, MBLAC2, MBNL2, MCF2, MDN1, METTL27, MEX3B, MLH3, MME, MOB1B, MOV10L1, MPC1, MPP7, MRPS17, MRPS28, MYBL1, MYO9A, MYSM1, NAALAD2, NABP1, NCOA1, NDUFA11, NETO2, NPL, NUP210L, NXF2, OCM, OSBPL8, OSTM1, OVOL1, P4HA2, PAPOLB, PDCL, PDE6A, PDK4, PEMT, PGLYRP1, PHF11, PHF20L1, PI4KB, PLBD1, PLEKHH2, PLEKHM3, PLIN2, PLK3, PLS3, POLR2A, PPP1R16B, PRNP, PRR11, PRR19, PSAP, PSD4, PTGER4, PTPN2, PTPN4, QPCTL, QSOX2, RAB30, RABGAP1, RAD54L2, RB1, RBBP6, RBMX, RBP7, RCAN1, RDM1, RETSAT, RFPL4B, RIC3, RIF1, RINT1, RMND5A, RNPC3, RPL10L, RPL31, RPL39L, RPS9, RTN4RL1, SACK1D, SDR39U1, SENP7, SEPHS2, SERPING1, SESN1, SESN2, SETX, SFT2D3, SGK3, SIRT7, SLC16A6, SLC19A3, SLC1A1, SLC25A42, SLC26A9, SLC34A2, SLC38A6, SLC39A4, SLC4A11, SLC5A11, SLC6A8, SLC9A6, SLF2, SMARCA5, SNAI1, SNRPC, SNX1, SORD, SP110, SP4, SPATA7, SPIC, SPZ1, STAG2, STAG3, STAT2, STEAP3, STOX1, SUMO1, SYCP1, SYT17, SYTL5, TACR3, TBC1D12, TBC1D23, TBX3, TC2N, TCTA, TEX101, TEX11, TEX12, TEX15, TFPI, THEM4, TKTL1, TLK2, TMC8, TMEM106A, TMEM167A, TMEM41B, TMEM92, TMX3, TNFRSF19, TRAK2, TRIP11, TRPM7, TSEN15, TSEN2, TTLL1, TTLL6, TULP2, UAP1, UBTFL1, UNC5B, UNCX, USP17L5, USP26, USP36, VDR, VPS13B, WARS2, WAS, WDR44, WDR45, WDR47, WDR81, WIPF2, WNK3, XPR1, ZBTB20, ZC3HAV1, ZFAND2A, ZKSCAN1, ZNRF3, ZSCAN29, ZSWIM2, ZZEF1

Column: STEM-32-2605-s007.xls-2C-GENE_SYMBOL
Caption: Supporting Information Table 7  Click here for additional data file
Genes (298): ABCB5, ABHD6, ACAD9, ACBD5, ACOT6, ACOX1, ACYP1, ADGRL1, AFF1, AKAP11, ALG2, ANPEP, AP1S2, APOC1, APOC2, AQP3, ARIH2, ARL4D, ARMCX5, ARSK, ASCL2, ASTE1, ATF2, ATF7IP2, ATM, ATP5MG, ATXN3, ATXN7, AVPI1, BCAS3, BCOR, BOLA1, C1D, C1S, CAB39, CALCOCO2, CAPSL, CATSPERD, CCDC116, CCR4, CD52, CDC5L, CDKN3, CEBPA, CENPL, CENPP, CERS4, CHIC1, CHIT1, CIDEA, CNNM2, COCH, COLGALT2, COMMD6, CPEB2, CPN1, CREM, CSPP1, CTHRC1, CTSC, CTSK, CYCS, DBR1, DBT, DDIT4L, DDR2, DNAJB9, DPPA2, DPPA4, DRD3, ECM2, EI24, EIF2AK3, ELL2, ELOA, ENG, EPC2, EPM2A, ERC1, ETV3, FANCM, FBLN1, FBXO15, FBXO33, FBXO47, FBXO8, FBXW9, FGF5, FKBP6, FOLR2, FOXA1, FRAT1, FRS2, FXYD5, GABARAPL2, GBA1, GBGT1, GCNT1, GLA, GLB1, GLRX2, GNPNAT1, GPBP1L1, GPX1, GRHL2, GRK3, GRK5, GSS, GUCA1A, H2AX, HDC, HEXIM1, HMGN2, HMMR, HORMAD1, HOXC13, HOXD11, IDUA, IGF2R, IGFBP2, IGLL1, IKBKG, IMPDH2, INPP4B, IRAK2, KCNK5, KLF8, KLHL41, KMT2C, KNG1, L3MBTL2, LAT2, LEMD3, LMBRD1, LONRF3, LRRC15, LRRN1, LY96, MAD2L1BP, MAEL, MAP3K2, MARVELD1, MBD5, MBNL2, MCF2, MDN1, METTL27, MLH3, MME, MOB1B, MOV10L1, MPC1, MPP7, MRPS17, MRPS28, MYBL1, MYO9A, MYSM1, NAALAD2, NABP1, NCOA1, NDUFA11, NETO2, NPL, NUP210L, NXF2, OCM, OSBPL8, OSTM1, OVOL1, P4HA2, PAPOLB, PDCL, PDE6A, PDK4, PEMT, PGLYRP1, PHF11, PHF20L1, PLEKHH2, PLK3, PLS3, POLR2A, PPP1R16B, PRNP, PRR11, PSAP, PSD4, PTGER4, PTPN2, PTPN4, QPCTL, RAB30, RABGAP1, RAD54L2, RB1, RBBP6, RBMX, RBP7, RDM1, RETSAT, RIC3, RIF1, RINT1, RMND5A, RNPC3, RPL10L, RPL31, RPL39L, RPS9, RTN4RL1, SACK1D, SENP7, SEPHS2, SERPING1, SESN1, SESN2, SETX, SFT2D3, SGK3, SIRT7, SLC16A6, SLC19A3, SLC1A1, SLC25A42, SLC26A9, SLC34A2, SLC38A6, SLC39A4, SLC4A11, SLC5A11, SLC6A8, SLC9A6, SMARCA5, SNAI1, SNRPC, SNX1, SORD, SP110, SP4, SPATA7, SPIC, SPZ1, STAG2, STAG3, STAT2, STEAP3, STOX1, SUMO1, SYCP1, SYT17, SYTL5, TACR3, TBC1D12, TBC1D23, TBX3, TCTA, TEX101, TEX11, TEX12, TEX15, TFPI, THEM4, TKTL1, TLK2, TMC8, TMEM106A, TMEM167A, TMEM41B, TMEM92, TNFRSF19, TRAK2, TRIP11, TRPM7, TSEN2, TTLL1, TTLL6, TULP2, UAP1, UNC5B, USP26, VDR, VPS13B, WARS2, WAS, WDR44, WDR45, WDR47, WDR81, WNK3, XPR1, ZBTB20, ZC3HAV1, ZFAND2A, ZKSCAN1, ZNRF3, ZSWIM2, ZZEF1

Column: STEM-32-2605-s005.xls-Sheet1-PRCa
Caption: Supporting Information Table 5  Click here for additional data file
Genes (946): AACS, AARD, AATF, ABAT, ABCA1, ABCA3, ABCG1, ABHD6, ABR, ABTB2, ABTB3, ACOT1, ACSL1, ACSS1, ACTN2, ADAM15, ADAMTS14, ADAMTS8, ADAMTSL4, ADAMTSL5, ADAP1, ADAP2, ADARB1, ADCY9, ADHFE1, ADORA2B, ADPRS, ADRB3, AFAP1, AFF1, AFG3L2, AGO3, AHNAK, AK1, AK3, AKNA, AKT1, ALDH18A1, ALDH4A1, ALG9, ALPK3, AMFR, AMIGO1, AMOTL2, AMPD3, AMPH, ANKRD13D, ANKRD34A, ANKRD9, ANP32A, ANXA4, ANXA6, AQP11, AQP3, AQP5, ARC, ARHGAP22, ARHGAP8, ARHGDIG, ARHGEF15, ARHGEF17, ARID3A, ARID5A, ARL1, ARL4C, ARL8A, ARPC5, ARTN, ASRGL1, ATP11C, ATP1A3, ATP1B2, ATP6V0E2, ATRN, B3GLCT, B3GNT7, B4GALNT2, B4GALT2, BAG2, BAG3, BAHD1, BBS5, BBS7, BCAT1, BCL2L11, BCL6B, BDH1, BDKRB2, BHLHE40, BLVRB, BMP2K, BMP7, BMP8A, BMPR2, BOC, BOK, BST2, BTBD7, C1QL1, C1QL4, C2CD2L, CABP1, CACNA2D2, CACNB1, CADM4, CALCOCO1, CALD1, CAMK1D, CAMK2B, CAMK2N1, CAMKK1, CAMKV, CARD10, CASP7, CASQ1, CAVIN1, CBLL1, CBR1, CBR3, CBS, CBX2, CCDC102A, CCDC106, CCDC125, CCDC142, CCDC3, CCDC93, CCN1, CCND1, CCNJL, CCNYL1, CD24, CD248, CD46, CD63, CDC14B, CDC25B, CDC42EP3, CDH3, CDK6, CDKN1A, CDKN1C, CDKN2B, CDO1, CDS1, CEBPB, CELSR2, CELSR3, CFAP184, CGNL1, CHAC1, CHGA, CHRNA5, CHRNA7, CHST10, CHST8, CHSY1, CIART, CITED2, CKB, CLDN5, CLGN, CLIP2, CLN8, CMTM3, CNN2, CNNM1, COBL, COG6, COMMD7, CORO1A, CORO2B, COTL1, CPNE9, CPT1A, CPXM1, CRACR2B, CREB1, CREG1, CRIM1, CRIP1, CRIP2, CRMP1, CRTAC1, CRY1, CSK, CSPG5, CUEDC1, CXCR4, CYB5R2, CYP27B1, CYP2S1, DAB1, DACT1, DACT2, DAP, DAPK3, DCAF12L1, DCBLD1, DDIT4, DDX56, DEF8, DENND3, DHX40, DIO3, DIRAS1, DIXDC1, DLAT, DLL3, DMC1, DMRT1, DMRTA2, DNAJC6, DNMT3B, DOCK1, DPF1, DPYS, DRC4, DSG2, DSN1, DUSP14, DUSP3, DUSP4, DUSP5, DUSP9, DYNC1H1, E2F6, E2F8, ECE1, EEF2, EFHD2, EFNA1, EFNA3, EFNB2, EFNB3, EFS, EGLN1, EGLN3, EGR1, EHD4, EIF4E, EIF4G3, EIF5A2, ELK3, ELOVL4, EMP1, ENO2, ENPP1, EPAS1, EPHA4, EPHB2, EPS8L2, ERAP1, ERLIN1, ERLIN2, ERRFI1, ESYT1, EXTL1, F2R, F3, FAAH, FADS2, FARP1, FBXO39, FBXW9, FCHO1, FEM1A, FGF17, FGF18, FGF3, FGFBP3, FGFR1, FGR, FHL1, FIGN, FJX1, FLNB, FLVCR2, FN3K, FNIP1, FOSB, FOSL1, FOXA3, FOXD3, FOXK1, FOXN4, FOXRED2, FRAT1, FSCN1, FSTL1, FUCA2, FUT9, FXYD6, FZD10, FZD8, GAA, GAB1, GABARAPL1, GADD45B, GADD45G, GAL3ST4, GALNT11, GALNT6, GALR2, GALR3, GARNL3, GAS2L3, GAS6, GBX2, GCAT, GCNT1, GCSH, GDF11, GFOD1, GINS3, GJC1, GKAP1, GLI2, GLIPR2, GMPR, GNA11, GNAO1, GNAS, GNB4, GNB5, GNG7, GPC1, GPD1L, GPR162, GPR20, GPR4, GPR83, GPRC5C, GRHL2, GRIK3, GRIK5, GRINA, GRK5, GSTM1, GSTO1, GSTT2, GTF2F2, GUSB, H1-0, H2AJ, H6PD, HABP4, HAPLN4, HAS3, HBEGF, HCFC2, HCK, HDAC2, HDDC3, HEBP1, HES5, HES6, HEXA, HEY1, HHEX, HIP1, HIPK2, HK1, HMGA2, HMGB3, HNRNPH1, HORMAD1, HOXA1, HSF4, HSPB8, HTRA1, HTRA4, HUNK, ICOSLG, ID1, ID2, ID3, ID4, IFNAR2, IFNGR2, IFNLR1, IFT54, IGF1R, IGF2BP2, IGF2R, IGFBP2, IGFBP3, IL17RA, IL6R, IL7, IMP3, IMPDH1, INHBB, IQCB1, IRAK3, IRF6, IRS2, ISLR2, ITGA9, ITGB5, ITM2C, JAG1, JAM3, JDP2, KANK1, KANK4, KAZALD1, KCNG3, KCNH2, KCNK1, KCNN1, KCTD19, KDM2A, KHK, KIF3C, KLC2, KLF1, KLF15, KLF4, KLHL2, KLHL22, KLHL32, KLHL42, KLK10, KRABD3, KSR1, KYAT3, LAD1, LAMA1, LAPTM4B, LARGE1, LARGE2, LAT, LCLAT1, LDHA, LDHB, LDLRAD3, LDLRAP1, LEFTY1, LEFTY2, LFNG, LIN7B, LMBR1, LMNA, LOXL1, LPGAT1, LRIG3, LRP2, LRP4, LRP5, LRP8, LRRC10, LRRC15, LRRC20, LRRC3, LRRN2, LTBP2, LTBR, LY75, LZTS3, MAFK, MAGI3, MALT1, MANBA, MAP1A, MAP3K14, MAP3K9, MAPK11, MAPK12, MAPK15, MAPK8IP2, MAPKAPK2, MARCHF3, MATN2, MBD1, MCAM, MCC, MEF2A, MEN1, MERTK, METRN, MEX3D, MFSD1, MGAT4A, MGAT4B, MIA2, MIER2, MIXL1, MLLT3, MLXIPL, MLYCD, MMP15, MMP17, MMP2, MOB3C, MOS, MRAS, MRFAP1, MRM1, MRPL23, MRPS26, MRPS6, MSC, MSI1, MT3, MTMR10, MTO1, MXI1, MXRA7, MYC, MYCL, MYL7, MYLIP, MYO1B, MYO5A, NAA11, NAGLU, NAGPA, NAPRT, NCALD, NCAN, NCEH1, NCOA1, NCS1, NDRG1, NDRG2, NECAB2, NECTIN1, NEGR1, NEIL2, NEURL1, NFASC, NFATC4, NFIB, NFKB1, NFKBIE, NGFR, NHLRC1, NINJ1, NKD2, NLGN2, NMB, NNAT, NOTCH2, NOTUM, NOVA2, NPDC1, NPEPL1, NPR1, NPTX2, NR0B1, NR1I4, NRARP, NRBP2, NRP2, NRSN2, NRTN, NRXN2, NT5DC3, NTN1, NTN3, NUAK1, NUAK2, NUCB2, NUCLEOLIN, NUDT18, NXN, OCIAD2, OPLAH, OSBPL2, OTX2, P2RX2, P2RX5, P2RX7, P4HA2, PA2G4, PACSIN3, PAIP1, PALM, PANK4, PANX1, PAPOLB, PAQR8, PARD6G, PARP14, PARVB, PCK2, PCOLCE2, PCYOX1, PCYT1A, PDE4DIP, PDE8A, PDE9A, PDGFA, PDGFB, PDPN, PDXK, PEDS1, PER3, PFKFB3, PGBD5, PHF2, PHLDA1, PHLDA2, PHLDA3, PIK3C2A, PIK3R2, PIP4K2A, PIP5K1B, PIP5KL1, PLA2G12A, PLAAT3, PLCG2, PLEKHA2, PLEKHB2, PLEKHO1, PLK2, PLOD2, PLPP2, PLXDC1, PLXNA1, PMAIP1, PNKD, PNMA2, PNPLA2, PODXL, POGLUT3, PPIC, PPM1H, PPM1J, PPM1M, PPP1R14A, PPP1R9B, PPT2, PRDM1, PRDM14, PRDM2, PRELID3A, PRKAG2, PRKAR2A, PRKCH, PRKD2, PRKD3, PRND, PRNP, PROS1, PRTG, PSTPIP1, PTGER4, PTP4A3, PTPN14, PWWP2B, PYCR1, RAB11FIP1, RAB11FIP4, RAB11FIP5, RAB12, RAB15, RAB21, RAB30, RAB3IL1, RABL2A, RAD50, RAD54L2, RALB, RAMP3, RAP1GDS1, RAP2A, RAPGEF3, RAPGEFL1, RASGRP2, RASIP1, RASL11B, RASSF3, RASSF5, RAX, RBM38, RBMXL2, RCN1, REEP1, REEP5, REPIN1, RFX2, RFXAP, RGMB, RGS16, RGS20, RHBDL1, RHOB, RHOD, RIN1, RIN3, RNF130, RNPEP, RNPEPL1, ROBO1, ROBO4, ROR2, RORA, RPP25, RPS29, RPS6KA4, RRS1, RTL6, RUFY2, RUSC1, RXRA, S100A6, S1PR4, SALL1, SAP30L, SATB2, SCAMP5, SCLY, SCN1B, SCX, SDC1, SDC4, SDF2L1, SEC14L2, SEC24B, SELENOW, SEMA5B, SEMA6C, SEPHS1, SEPTIN10, SEPTIN14, SEPTIN3, SERINC5, SERPINH1, SETD7, SFMBT1, SFMBT2, SFN, SFRP1, SFRP2, SFRP4, SFXN1, SFXN3, SGK3, SH2B3, SH2D5, SH3PXD2A, SHANK3, SHD, SHE, SHISA2, SIAH2, SIRPA, SIX1, SIX5, SKI, SLC12A2, SLC12A4, SLC15A1, SLC16A3, SLC16A9, SLC1A1, SLC25A29, SLC27A2, SLC27A4, SLC29A4, SLC30A2, SLC30A5, SLC35F5, SLC36A1, SLC37A2, SLC38A3, SLC43A1, SLC4A11, SLC5A3, SLC66A2, SLC6A15, SLC6A7, SLC7A9, SLCO4A1, SLCO5A1, SLIT3, SLURP1, SMAD6, SMAP1, SMARCD3, SMC1B, SMPD2, SMPDL3B, SMYD2, SNAI1, SNTA1, SNX18, SNX8, SOAT2, SOCS1, SOCS5, SOCS7, SOHLH2, SOX11, SOX21, SOX4, SOX8, SP6, SPOP, SPSB1, SPTBN4, SRGAP1, SRSF3, SRXN1, SSH1, ST14, ST3GAL4, ST3GAL5, ST6GAL1, ST6GALNAC2, ST6GALNAC4, ST8SIA1, ST8SIA6, STAC2, STAT1, STC2, STEAP3, STIM2, STMN2, STMN3, STX17, STXBP1, STXBP2, SULT4A1, SUPV3L1, SUSD4, SYNM, SYT3, SYT9, TADA1, TAF9B, TAGLN3, TAMALIN, TANC2, TAOK3, TAPT1, TARS3, TBC1D24, TBC1D9, TBKBP1, TBX3, TCEA3, TCF12, TCF3, TCF7, TCL1A, TEAD4, TEX19, TFDP1, TGFB1, TGFBR1, THRSP, THY1, TIAM1, TICAM2, TIRAP, TKT, TLCD5, TLE3, TMCC2, TMEM121, TMEM126B, TMEM158, TMEM37, TMEM41A, TMEM44, TMEM62, TMEM63A, TMEM86A, TMEM91, TMEM98, TMTC4, TNFRSF21, TNIP2, TNS2, TOR3A, TPM4, TPPP, TPPP3, TRAF3, TRAPPC10, TRH, TRIB1, TRIM11, TRIM14, TRIM16, TRIM25, TRIM32, TRIM36, TRIM44, TRIM56, TRIM72, TRIP6, TSPAN15, TSPAN33, TSPAN5, TSPYL4, TTC7A, TTPA, TTYH2, TTYH3, TUBA1C, TUBB3, TUBB6, TUBGCP3, TWSG1, TYRO3, UAP1L1, UBE2D1, UBE2J1, UBE2Q2, UBTD2, UGCG, UGGT2, UNC13B, UNC45A, UNC5B, UST, VANGL1, VANGL2, VASH1, VAV2, VEGFB, VIM, VPS37D, VWA1, WAC, WDR35, WSB1, YPEL4, ZBED3, ZBTB7B, ZBTB9, ZCCHC8, ZDHHC1, ZFHX3, ZFP28, ZFPM1, ZHX1, ZIC2, ZMAT3, ZMAT4, ZNF250, ZXDC

Column: STEM-32-2605-s005.xls-Sheet1-PRCi
Caption: Supporting Information Table 5  Click here for additional data file
Genes (520): ABCG4, ABHD5, ACADL, ACER3, ACOT2, ACSL6, ACY3, ADAMTS1, ADAMTS19, ADCK2, ADCY1, ADGRG5, ADRB2, ADSS1, AGBL3, AHR, ANKRD26, ANKRD42, ANKS6, ANPEP, AP1M2, APCDD1, APP, AQP6, ARAP3, ARHGAP10, ARHGAP29, ARNT2, ARSB, ASB10, ASCL2, ASIC2, ASIC3, ATF3, ATP10A, ATP11A, ATP2A3, ATP8A1, B4GALNT1, B4GALT4, BAMBI, BCAP29, BDNF, BICD2, BMI1, C1QTNF1, CABLES1, CACNA2D1, CACNG5, CACNG6, CADPS, CADPS2, CALCA, CASP6, CAVIN3, CBLN1, CCDC134, CCDC69, CCDC85A, CCNO, CD109, CD14, CD40, CDC14A, CDC50B, CDH24, CDH4, CDK5R2, CDKN2A, CDKN2C, CEBPA, CERS6, CHAD, CHRD, CIB2, CILP2, CITED4, CLCF1, CLDN3, CLIP4, CLU, CNIH3, CNOT6L, CNR1, COL11A2, COL5A3, COL7A1, COMMD3, CPD, CPLX1, CPNE8, CRABP1, CREB3L1, CRYL1, CTCFL, CTDSPL, CTNND2, CX3CL1, CYB561, CYFIP2, CYP27A1, CYP2U1, CYP46A1, CYP7B1, DAPK1, DDAH1, DDIT4L, DECR1, DGAT2, DGKB, DHRS3, DLEU7, DLL1, DPP4, DPYSL3, DTX4, DUSP10, DUSP22, DYNLRB2, DYRK2, DZIP1L, ECHDC3, EDN1, EEA1, EEF2K, EFNA2, EFNB1, EGFR, EHHADH, EID1, ELAC1, ELAVL4, ELOVL2, ELOVL7, EML1, ENDOD1, EPHB6, EPS8, ERO1B, ESPNL, EYA1, FAM174A, FBN1, FBXO32, FBXO43, FES, FGF1, FGF11, FGFRL1, FMN2, FOS, FOSL2, FOXJ1, FOXJ2, FOXO6, FREM2, FSD1L, FUT1, FYN, FZD3, FZD4, FZD6, G0S2, GABRB3, GCH1, GDE1, GDPD1, GDPD5, GGH, GJA4, GLI3, GLP1R, GNAI1, GNG10, GNG8, GOLIM4, GPC4, GPHN, GPNMB, GPR135, GPR155, GPR157, GPR176, GPR180, GPR27, GPR75, GPR85, GPX7, GRAMD2B, GRK3, GSTM4, GUCY1A2, GULP1, HCN4, HECTD2, HES2, HHAT, HMCN1, HORMAD2, HOXA4, HOXB9, HOXC13, HPCAL1, HRH3, HS3ST3B1, HSD17B1, HSDL2, HSPA2, ICA1, ICAM5, IER5, IFNGR1, IGDCC3, IGFBP4, IGFBPL1, IL1RAP, IL22RA1, INSR, IQGAP2, IRF8, IRX2, ISG20, JAK2, JUN, KBTBD12, KCNA7, KCNC2, KCNH8, KCNJ12, KCNJ2, KCNJ4, KCNQ2, KCNQ3, KCNS3, KCTD11, KCTD12, KCTD7, KDR, KIF16B, KLF7, KLHDC1, KLHL23, KLHL27, KLHL34, KLK8, L3MBTL1, LBH, LBX2, LEMD1, LIPA, LRP3, LRRC8B, LRRC9, LRRFIP1, LTBP1, LYL1, LYPD6, LYPLAL1, LYSMD2, LYST, MACROD2, MAFA, MAN1C1, MAN2A1, MANSC1, MAP3K5, MARCHF11, MARVELD2, MATN3, MBNL1, MBNL3, MC5R, MDFIC, MEGF9, MESP2, METRNL, MFHAS1, MFNG, MICU2, MMP14, MOB3B, MOCOS, MOCS2, MON1A, MRC2, MSH5, MXD4, MYB, MYO5C, NACC2, NDST1, NEDD9, NEIL3, NENF, NES, NETO2, NFATC2, NFIL3, NGLY1, NIBAN1, NIPA1, NKAPL, NKD1, NKX3-1, NMNAT3, NPPB, NPPC, NPTX1, NR1H3, NR3C1, NR3C2, NRIP1, NSMAF, NSMF, NSUN3, NUDT16, NUDT9, NXPH3, OASL, OAT, OCLN, OLFM1, OLFML2A, OPHN1, OPTN, ORAI2, OSBP2, OSBPL3, P2RY1, PADI2, PAG1, PAM, PANX2, PAQR6, PAQR7, PARP12, PARVA, PDCL2, PDE3B, PDE5A, PDGFRB, PDIA5, PERP, PGM2, PHACTR2, PHLDB1, PKIA, PLA2G4E, PLA2G7, PLD2, PLEKHH2, PLEKHH3, PLEKHO2, PLXDC2, PLXNA2, PM20D2, PON3, POU2F2, POU4F1, PPARGC1B, PPM1K, PPP1R3B, PPP1R3C, PPP3CC, PRIMA1, PRKAA2, PRKAR2B, PRKCA, PRKCE, PROM1, PRSS50, PSD3, PSTPIP2, PTK2B, PTPN13, PTPN18, PTPRA, PTPRJ, PXYLP1, PYGO1, QTMAN, RAB11FIP2, RAB33A, RAB37, RAB3D, RAMP2, RARB, RASA3, RASGEF1B, RASL11A, RASSF4, RASSF6, RBMS1, RECK, REL, RET, RGS2, RLBP1, RNASEL, RND1, RNF103, RNF122, RNF128, RNF182, RSAD1, RTN4RL1, RUNX1, S1PR3, SAMD12, SCCPDH, SCG3, SCN8A, SCRN1, SCRT1, SCT, SEC31B, SELENBP1, SEMA3F, SEMA7A, SERGEF, SESTD1, SGPP1, SH2B2, SH3BGRL2, SH3BP2, SH3GL2, SH3PXD2B, SH3TC2, SLC13A2, SLC16A10, SLC22A5, SLC2A13, SLC35A3, SLC35C1, SLC35E4, SLC47A2, SLC49A3, SLC5A5, SLC67A2, SLC8A2, SLC9A7, SLC9B2, SNAI3, SNTG2, SNX19, SNX24, SNX33, SNX7, SOBP, SORT1, SOWAHB, SOX1, SOX30, SPEF1, SPSB4, SRI, SRMS, ST6GALNAC3, STAMBP, STOM, STXBP5L, STXBP6, SVIL, SYT5, SYT7, TACO1, TCERG1L, TEC, TERB1, TESMIN, TGFBR2, THEM4, THSD1, TIMP2, TLR2, TLX3, TM2D1, TMED3, TMEM130, TMEM151A, TMEM154, TMEM181, TMEM42, TMEM45A, TMEM63C, TMEM9B, TMTC2, TNFAIP3, TPBG, TRIM65, TRIM68, TRIM9, TSC22D2, TSNAX, TSPYL5, TTC12, TTC22, TTC9, TUSC1, TWIST1, TXNDC16, UBE2W, UNC5D, USP13, VLDLR, WLS, WNT9A, XYLT1, ZBTB46, ZC3HAV1L, ZDHHC14, ZDHHC2, ZDHHC8, ZFYVE16, ZIC5, ZNF18, ZP3, ZPBP, ZPBP2, ZYX

Column: STEM-32-2605-s005.xls-Sheet1-PRCo
Caption: Supporting Information Table 5  Click here for additional data file
Genes (546): AADAT, AASS, ABCA13, ABCC2, ABCD2, ACKR1, ADAM18, ADAMTS12, ADAMTSL2, ADCY2, ADGRB3, ADGRF5, ADGRG2, ADGRG3, ADGRL4, ADH1A, AGR2, AGTR1, AGXT, AIPL1, ANGPT4, ANKFN1, ANKRD1, ANKRD33, ANO1, ANXA8, APOA4, APOBEC4, APOC3, AQP12A, AR, ARHGAP25, ARHGEF6, ARMCX3, ASB18, ASPRV1, ATP1A2, ATP2B3, ATP6V1G3, ATP8A2, AVPR1B, AZGP1, BATF, BCO1, BCORL1, BGN, BPI, BSND, BTNL2, C1QC, C1QTNF2, C5AR1, C5AR2, CACNA1S, CALB1, CALB2, CALCB, CALML3, CAMK1G, CATSPER1, CATSPER4, CBY2, CCDC80, CCL1, CCL11, CCL17, CCL22, CCL24, CCL4, CCN5, CCR6, CCR8, CCRL2, CD177, CD200R1, CD274, CD300LF, CD48, CD7, CD93, CDH16, CDH18, CDKL1, CEACAM18, CEBPE, CELA3A, CES5A, CFAP263, CHODL, CHRDL1, CHRNA6, CHRNB3, CILP, CLDN1, CLDN18, CLDN2, CLIC5, CMA1, CNTFR, CNTNAP3, CNTNAP4, COL11A1, COL1A2, COL6A3, COLEC11, CPA1, CPA2, CPNE6, CPZ, CR2, CRACR2A, CRHBP, CRYAA, CRYBB2, CRYGB, CRYGC, CSF2, CSF3R, CSHL1, CST6, CTNNA2, CTSG, CXCL1, CXCL2, CXCL9, CXCR3, CYP1A2, CYP2E1, CYP8B1, DAB2, DBH, DBX2, DCC, DEFB119, DEFB121, DEFB126, DEFB128, DEFB129, DEFB130A, DEUP1, DGKK, DHRS9, DNAI3, DOK6, DSC2, DYDC2, EDN3, ELOVL3, ENPEP, ENTPD8, EPPK1, EPSTI1, ERG, ESR1, F10, FABP7, FASLG, FAT2, FCAMR, FGF13, FGF7, FGG, FOXI1, FOXS1, FPR2, FTCD, FTMT, FUT7, G6PC1, GABRA1, GABRA3, GABRA4, GABRB1, GABRG3, GABRQ, GABRR1, GAST, GBP2, GBP6, GCM2, GDF10, GDF2, GGT5, GHR, GHRHR, GIMAP8, GJA10, GJA8, GJA9, GJB6, GLIPR1L2, GLRB, GNG11, GPR101, GPR149, GPR156, GPR158, GPR17, GPR50, GPR55, GRAP, GRB14, GRIA1, GRIA2, GRIK2, GRM1, GSTM5, GUCY1A1, GUCY2C, GZMB, H1-8, HAAO, HAPLN1, HBQ1, HCAR1, HGFAC, HHATL, HPGD, HTR2A, HTR2C, HTR4, HTR7, ICAM2, IDO1, IFIH1, IFNB1, IGFBP1, IL10, IL12A, IL12B, IL13RA1, IL17A, IL18, IL20RA, IL7R, IL9R, INSC, INSRR, IQCF3, ISG15, ITGA4, ITGAX, ITGBL1, ITK, IYD, KCNA4, KCNE1, KCNE3, KCNG1, KCNIP1, KCNJ1, KCNK18, KCNK3, KCNV2, KEL, KIF12, KIF2B, KLHDC8A, KLHL30, KLK14, KLK15, KLK5, KLK6, KRT13, KRT15, KRT2, KRT40, KRT71, KRT72, KRT73, KRT74, KRT76, KRT78, KRT82, KRT9, KRTAP17-1, L1CAM, LAMA2, LCE1C, LCE1D, LCE1E, LCE1F, LCN10, LCN8, LDB2, LGALS12, LGI3, LPO, LRRC30, LRRC55, LUZP2, LY6D, LY6K, LYG1, LYG2, LYPD2, LYZ, MAEL, MAGEA10, MARCO, MC4R, ME3, MEOX1, MLC1, MLF1, MMP27, MORC4, MPDZ, MPL, MPPED1, MRC1, MRGPRG, MRO, MUC4, MYBPH, MYCT1, MYF6, MYH3, MYH6, MYL2, MYO16, MYO7A, MYO7B, MYOM1, MYOM2, NCAM2, NCF4, NEU2, NEU4, NHERF4, NKG7, NMI, NMUR1, NMUR2, NOBOX, NOD1, NPC1L1, NRL, NUDT10, NUDT11, NXF2, NXPH2, OAZ3, OPRK1, OPTC, OSM, OTOP3, P2RX1, PABPC1, PAH, PAK5, PARD3B, PAX4, PBLD, PCDHB1, PCDHB13, PCDHB15, PCDHB16, PDCD1, PDE1C, PDE6C, PDE8B, PDHA2, PDZK1IP1, PGM5, PHYHIP, PIGR, PIK3CG, PKHD1L1, PLA2G12B, PLA2G2F, PLCB2, PLSCR4, PNLIPRP1, PNMA3, PNPLA5, POU2AF1, PPBP, PPP3R2, PRG2, PRG3, PRKAG3, PRKAR1B, PRM1, PROCR, PROKR1, PROP1, PRR16, PRSS21, PSCA, PSD2, PTAFR, PTGDR, PTGFR, PTGS1, PTH2R, PTPN20, PTPN22, PTPRR, PTX3, PVALB, RAB3C, RAB9B, RASEF, RBFOX1, RBM11, RBP1, RBP3, REG4, RESP18, RETN, RGL1, RGS5, RHO, RNASE12, RNF180, RNF186, ROPN1, RUFY4, RUNDC3B, S100A4, S100A7A, S100Z, SAMD7, SCARA3, SCD5, SCGN, SCIN, SCN10A, SCN4A, SCUBE2, SEC14L3, SEMA3A, SEMA3C, SEMA3D, SERPINA6, SERPINF2, SGCZ, SH3BGR, SHBG, SIGLEC15, SIT1, SLAMF9, SLC10A4, SLC12A1, SLC13A3, SLC14A1, SLC16A12, SLC17A2, SLC17A6, SLC17A8, SLC1A7, SLC22A2, SLC22A6, SLC26A9, SLC27A6, SLC2A2, SLC2A9, SLC30A4, SLC36A2, SLC39A2, SLC43A3, SLC4A10, SLC5A10, SLC5A7, SLC6A1, SLC6A13, SLC6A18, SLC6A19, SLC9A9, SLITRK1, SLITRK4, SNTG1, SORBS2, SPATA20, SPNS3, SPOCK3, SQOR, SST, STARD13, STC1, STK32B, STMN4, SYT10, SYT16, TAC1, TAF7L, TBXAS1, TCEAL3, TCEAL6, TEKT3, TES, TEX12, TFPI2, TGFB3, TGM6, THBS1, THBS4, THEM5, TIFA, TKTL1, TLR4, TM4SF4, TMCO5A, TMEM100, TMEM171, TMEM174, TMT1B, TNC, TNF, TNFSF14, TNFSF8, TNN, TNNI2, TNNT3, TNP2, TPH1, TPSAB1, TPSB2, TRARG1, TREM2, TREML1, TRIM40, TRIM58, TRIM69, TRPA1, TRPM8, TRPV1, TRPV5, TYROBP, UBE2E2, UBL4B, UCN3, UPK3A, UROC1, VAMP5, VAV1, VTCN1, WFDC1, WFDC12, WFDC5, ZCCHC12, ZDHHC11, ZFP92, ZP2, ZSWIM2
